Source: Rummagene, which extracts columns of genes from supplementary tables. Genes are given as human symbols even where the study used another organism, and not in the table's order.

Genes (5): AQP2, AVPR2, SCNN1A, SCNN1B, SLC4A1
Column: v1.xml-Table_1-Gene

Paper: PMC6907014
